Paper: PMC9822106 (part 80 of 178)
Source: Rummagene, which extracts columns of genes from supplementary tables. Genes are given as human symbols even where the study used another organism, and not in the table's order.

Column: pcbi.1010761.s009.xlsx-Epi_GEMs-V1806
Genes (49): ELMO2, PRKAR2A, ZNF644, DNAJC13, ACSS1, SGSM3, CCL3L3, TTC21A, CREB5, RBSN, HPS3, AK9, ESYT2, FIZ1, XBP1, PRKD3, TMOD2, HDAC10, GPALPP1, SEMA6A, DUSP28, IER2, SNX29, CNOT6, XYLT2, BCAS3, LDLRAD4, MIA2, SWSAP1, PELI1, ZNF567, OSTM1, PLEKHN1, TGFBR1, VPS36, KRT6B, DNAJB4, KDM6B, ZCCHC3, IER5, URGCP, BDP1, NVL, ITGA2, NINJ2, TUT1, ACYP2, SIRAL2, LRFN1

Column: pcbi.1010761.s009.xlsx-Epi_GEMs-V1807
Genes (45): DDX51, TMCO6, GOLPH3, GTPBP1, ALKBH6, MXD1, NDRG2, PI4KB, CDH13, CENPT, ZNF799, SMAD1, BTG1, GIGYF1, MMP11, FAM217B, MCM5, IRF9, ACTN1, COG3, ECM2, MED13L, TMF1, BCL2, NR2F1, ZNF761, ZNF865, FHIP1B, PHLDB3, ABHD18, ADAMTS1, CNNM3, RNF220, PRRC2A, N4BP2, BIRC3, PANK2, ADAT2, ZNF793, CCPG1, ZNF394, ZNF524, HMGCS1, LRRC8D, AMDHD2

Column: pcbi.1010761.s009.xlsx-Epi_GEMs-V1808
Genes (43): ZMYND8, TPD52, TRIM21, KLHDC1, LIF, CMTM4, CMC1, COG2, SERPINB8, RNASEL, DCAF8, ANKZF1, ATXN1, TMEM80, FAM53C, SLC71A2, TMEM260, TAS2R4, ICE2, ZBTB40, CCNT2, CLOCK, RP9, MCTP2, GNS, PLXDC2, SACM1L, ACTR3B, TSPAN2, TRMT10B, RAB3D, HHAT, HS3ST1, FKBP11, TEP1, PTCD3, RERE, CD209, CYP3A5, FAM43A, CLN8, ST8SIA1, NCF1

Column: pcbi.1010761.s009.xlsx-Epi_GEMs-V1809
Genes (43): NUDCD3, ZNF77, MRPL53, CUL2, ZFR, ARHGAP12, C5orf63, CGRRF1, DICER1, BMF, CAAP1, SIRT1, CRYAB, SCYL2, POLR2M, TRMT6, TFCP2, STXBP3, AGTPBP1, C12orf76, SELENOO, WDR44, TNFRSF25, DIDO1, SNIP1, GTF2IRD2, CXorf38, DNAJC10, SEMA4F, MGST1, ACTG2, TMEM131L, UMAD1, HOPX, RGS3, PLPP5, ABCD1, ZNF385D, HEATR3, DSG3, PLEKHN1, EXOC3, TREM2

Column: pcbi.1010761.s009.xlsx-Epi_GEMs-V1810
Genes (47): SYP, SETD4, ZBTB39, ATG16L2, USP21, TAGAP, GAB1, TUT7, GTPBP10, AP2B1, FUCA1, OGG1, ZNF510, IL6R, ADAM15, SF3A1, VTI1A, HELZ2, SGSM1, SNX29, TMC5, GATAD2A, USP53, BCO2, CSF2RB, ACAD8, ZDHHC20, ACBD4, CTDP1, MTERF1, SLC25A45, MAP2K7, EPS15L1, MPZ, CARF, PPFIBP1, KANSL2, AP3M1, ZNF836, AP1M1, WRN, CAV2, ZNF700, RHOQ, ZNF414, BKGD, PM20D2

Column: pcbi.1010761.s009.xlsx-Epi_GEMs-V1811
Genes (46): FBXO41, JARID2, BCL2L11, ZNF319, MAP1LC3A, NINL, ZEB1, APOBEC3D, EXOC8, ASNS, NBPF20, ZNF440, TPM2, SESN2, LMBR1L, ZNF764, MGA, RNF111, HOXD9, FNDC1, BRAF, ABLIM1, SERPINH1, TBCCD1, FAM217B, SYP, FBXO33, ZNF808, ARIH1, PABIR3, ANKRD28, TIE1, ZSCAN26, VMAC, GSK3B, NFATC1, HAL, BTN3A3, SHC1, NABP1, LIPA, GGA2, NUDT17, KMT2D, FCHSD1, SPTLC2

Column: pcbi.1010761.s009.xlsx-Epi_GEMs-V1812
Genes (45): ACTB, KLHL8, RAB27B, BORCS5, SLC39A9, FILIP1L, BBC3, UPF3B, PTMA, ZNF264, PRR14L, SLC7A11, PYGO2, TMEM168, TRAFD1, IQSEC1, PLPPR2, TTLL3, ZNF638, RAB29, TBPL1, KIAA0586, ASGR1, DOP1A, SIDT2, RANGRF, SNX10, PILRB, CYB561D2, RAPGEF2, DGLUCY, PCED1A, RUNDC1, PRDM8, GAK, PANK2, TRRAP, RPA1, FBXL20, SORT1, PRRC2B, STARD3, ZNF76, SSBP2, SNN

Column: pcbi.1010761.s009.xlsx-Epi_GEMs-V1813
Genes (45): DCAF15, APH1B, LINS1, ZNF180, TMUB2, ZBTB40, KBTBD3, LRIG2, ZC3H6, ZNF273, IFIT2, SMCO4, GMIP, TNFSF15, AKAP8L, ELL, LRP3, HYCC1, PAEP, S100PBP, CLDN14, MYSM1, STRBP, MED23, CNST, TMEM191C, PNPLA2, MYLIP, PXYLP1, PAPOLG, CEACAM1, COL9A3, PIK3CA, KAT6B, ARHGEF6, ABAT, VPS37B, VCPKMT, MED17, TMEM33, RBM15, TBCD, SENP6, VIPR1, LARP4B

Column: pcbi.1010761.s009.xlsx-Epi_GEMs-V1814
Genes (48): STYX, ZNF225, CENPM, ARMC7, ZNF502, XYLT1, ZNF316, CDK13, NABP1, NEU1, TOP3A, AVL9, SPNS2, PECR, CRCP, RAB3GAP2, SLC25A38, NPTN, CENPC, PRKD3, PPM1N, POGZ, ATP13A3, LPCAT1, PRR14, MAU2, CCDC80, CKLF, TBC1D14, ZBTB38, POU3F1, CCNK, FYRD1, UBR5, BACH2, SLC36A4, PIK3C2A, TSGA10, CCDC144A, IGF2, CLDN3, ADCK1, MAN2C1, FOSL2, CNBD2, SGK3, ZNRF2, GCA

Column: pcbi.1010761.s009.xlsx-Epi_GEMs-V1815
Genes (47): TARBP1, ING3, CLDN14, TSPAN13, MAFK, BCOR, ASB1, RETREG3, QTGAL, UBE2V1, POM121C, NPRL3, ZNF687, RPL23A, MCM5, SLC30A7, TNFRSF10D, FSD1, LENG1, TMEM60, LAMP3, SYNGAP1, NNMT, APOOL, CES4A, RAB3D, MCTP2, ZNF493, GON4L, GK, NRG1, STRN3, DMXL2, TMEM63A, CPM, CDK5RAP1, ATG13, LRRC14, BRD9, GALNT11, TP53I11, ARHGEF6, CACUL1, TAF4, CARS2, FLT4, SENP7

Column: pcbi.1010761.s009.xlsx-Epi_GEMs-V1816
Genes (47): GCA, MICA, SPATA33, SFXN5, CCP110, C1orf162, PTPRN2, ANKRD22, RNF4, POFUT4, MTMR4, AARSD1, G2E3, SELENOO, ELF3, CORO7, ARB2A, TTC21A, POLR2J2, ORC2, ARHGEF3, PHF8, ZBTB1, CNNM2, ZNF33A, CNOT10, ELL, SOX2, VPS26B, FABP4, TOP2B, ECM1, SESN1, BICD1, SIN3A, CCDC57, ENPP2, SCYL2, DUSP28, FES, KMT2D, FAM91A1, KBTBD3, SATB1, HIPK2, ABR, TLR2

Column: pcbi.1010761.s009.xlsx-Epi_GEMs-V1817
Genes (45): C1S, JMY, MTHFSD, PAQR7, PCNA, CPM, TAGAP, ZC3H7A, ZNF324, ZMYM3, SERPINB4, ZNF830, ZMIZ1, TTBK2, ANO9, IRAK1, HRH2, USP24, MRNIP, TRMO, WRN, MMP23B, KLK1, PGAP6, GATAD2B, FANCA, MROH1, SF3B3, AGFG1, EEIG1, PDE6B, SYNPO, ITGB6, MAPKAPK2, SLC39A10, SZT2, PPIL2, ZBTB24, TFRC, CMTR2, ATP13A2, TMEM182, NPRL3, A2ML1, MZF1

Column: pcbi.1010761.s009.xlsx-Epi_GEMs-V1818
Genes (42): LIG4, TYK2, MPPE1, FRAT2, NNT, PODXL, MTRFR, METTL22, RUBCN, S100A12, RFNG, TUBGCP6, RNGTT, FBXL17, LRRC37B, GARRE1, NINL, SLC12A6, RETREG3, FCHSD1, ENPP4, EZH1, PRKCA, STRIP1, ATP13A3, GCH1, ZNF677, H4C8, ENG, DIDO1, SIRAL2, KPNA5, CPA5, ZNF628, RABEP2, BBIP1, INPPL1, SPINK5, ABCD4, ZNF394, GTPBP1, OSBPL10

Column: pcbi.1010761.s009.xlsx-Epi_GEMs-V1819
Genes (45): OASL, ITGB4, ALDH3A1, DCAF16, ETV3, LYST, ARID3A, PRR4, OXSR1, ATXN2, HTT, CNBD2, H2AC8, KCNA3, RNASE1, POGZ, MYCL, OSGIN2, LRIG1, SP2, WNT5A, CSAD, TBKBP1, VPS52, ELF4, DPF3, CMTR2, GRAMD1B, CDK10, LAMA4, NUMA1, HPS3, KIAA0040, PER1, NGDN, LCN2, TRAF1, ZC3H6, DIP2B, RND3, PTMA, HAVCR2, MIEF1, RTKN2, ZNF296

Column: pcbi.1010761.s009.xlsx-Epi_GEMs-V1820
Genes (44): PBRM1, CNNM2, MON2, RPS6KA3, WDR6, MTUS1, C12orf76, SLC24A4, CDC42EP4, DENND2D, CCDC191, UPK1B, COL5A1, ZNF75A, RBM14, FAM219B, KPNA5, PIDD1, AVL9, ZMYND11, COL19A1, FOXK1, EFR3A, UBA7, MX1, STEAP2, CENPW, CBLB, INTS15, RLF, CDK5R1, ANKRD36B, EDN2, DCAKD, HEMK1, ZNF335, DDX60L, DDHD1, AJM1, ASGR1, PLXDC1, KIAA2013, FAM13A, TMSB15B

Column: pcbi.1010761.s009.xlsx-Epi_GEMs-V1821
Genes (43): ANKDD1A, ZBTB11, ZBED5, KIFC2, NLK, ABCA1, FAP, PIK3C3, GAS7, FBXO3, RXRB, CA11, BMAL1, SEL1L, MSH3, AASDH, TAF4, RFTN1, C6orf47, JAG2, DENND3, CNOT9, TFF3, ZNF254, FKBP15, SBNO2, ACKR4, ZNF524, ZNF550, DHX8, ANKRD37, AP5M1, HSPG2, RHBDF2, AQR, MTMR4, EFR3A, GPHRB, PUM2, LRRC75A, LINS1, ALDH5A1, LMNA

Column: pcbi.1010761.s009.xlsx-Epi_GEMs-V1822
Genes (47): SLCO2A1, ZFR, H6PD, LRRC8B, TNNT3, SDR39U1, SLC2A4RG, SFN, DCP1B, STIM1, ATP6V1E2, MAP2K7, RAD51D, BDP1, ZBTB1, VWA5A, HPGD, MICA, CENPB, ZBTB7B, NTHL1, LARP4B, RBM43, TMPRSS11D, TRAPPC11, FAM24B, ZBTB26, SMCO4, HUWE1, DAAM1, MTHFSD, PPP1R12B, USP18, HAS1, SLF2, RASSF3, PROSER1, S100B, RP9, TBC1D5, PLCG2, SLC2A14, KICS2, ACSS1, SPTY2D1, IFI6, TUBD1

Column: pcbi.1010761.s009.xlsx-Epi_GEMs-V1823
Genes (47): MPZL3, MMP25, FNDC3B, FZD3, MTMR6, UBE2G2, CDK1, PDPK1, SMG6, ARID3A, CNTNAP3B, ATG9A, TXN, CCDC88B, DENND4A, CYP2R1, ITGAE, CPVL, CLASRP, UTY, CIDEB, POLR2J2, UIMC1, ZNF766, APCDD1, KIAA0930, ZNF721, MAU2, FAM24B, MBTPS1, FAM3D, MT2A, STMN3, DHX58, CEPT1, MYCT1, USP38, PM20D2, MAPKAPK2, ATXN1, SPHK2, OTULIN, GPM6B, EMSY, CUL3, CWC25, CMTR1

Column: pcbi.1010761.s009.xlsx-Epi_GEMs-V1824
Genes (41): COQ7, L3MBTL3, SLC38A9, VPS45, C2CD5, TIGD7, DNAJC27, FOXO1, CSF2RB, MINDY2, B3GNT2, NECTIN2, TBP, THEM4, SIPA1L1, NIN, ATG14, TXNDC11, TNRC18, VCL, ABCA7, RMDN2, PHC2, FBXO34, C21orf91, MBD3, GRIPAP1, BDP1, DIAPH2, TMEM161B, LYSMD3, OXSR1, PHC3, SLC60A2, ELMO2, SSX2IP, ACP6, MYO6, SNAP47, BCAS3, BHLHE40

Column: pcbi.1010761.s009.xlsx-Epi_GEMs-V1825
Genes (46): C17orf67, KYAT1, COL1A1, PHLDA1, PEX6, PARP10, KCNMA1, TMED8, TRPM2, NCF1, INO80D, PTAR1, USF3, STK38L, ATXN3, SMAD5, SAMD4B, RASA2, KCNK6, RPA1, TENT4A, BCOR, LILRB3, USP28, FUT7, CENPC, TFCP2, DGKD, TMPRSS11D, PRRC2B, HMOX1, LOXL2, SCYL3, KLHL21, TNRC6A, DCUN1D1, CIPC, ATP13A2, LCE3D, ACSL1, CDK19, TGFBR3L, NAA40, MYO5A, ACACB, AQR

Column: pcbi.1010761.s009.xlsx-Epi_GEMs-V1826
Genes (45): CSTF2T, DUSP18, ZFHX3, TLE1, AP3M1, ARHGAP18, NUP50, RNF4, MICAL1, DNAJC10, RPRD2, DNMT3A, IRGQ, PID1, ARSD, CDK11B, SGMS1, HOXB3, RPP21, SLC38A9, DPF2, PHKB, RCAN1, ZNF703, TMT1A, RBM43, ABL2, CASP2, SLC39A9, CDK5R1, CCDC88A, CD86, ZNF787, UACA, ALG6, AP1G1, SUPV3L1, IGFBP4, URI1, EPHA4, LIPA, TIA1, CENATAC, MTO1, TLR6

Column: pcbi.1010761.s009.xlsx-Epi_GEMs-V1827
Genes (45): RIPOR2, CSF2, PHLDB3, HECTD4, ZNF692, RASSF7, YPEL1, CAPN10, RPA1, ZFAND2A, AGR2, GMEB2, ZNF678, DIS3L2, METAP1D, NPTN, ASCC3, NFKBIB, ABCA4, MT1H, RGS14, GPR146, ZNF414, ACACB, HTT, RAB21, PCDH17, STARD4, ZNF382, SPSB2, FAM53B, ATG9A, ZNF689, CCDC57, UBA7, POLL, CENPF, METTL8, PHACTR4, SPRR2A, DENND6A, FBXL17, KHDC4, TRAPPC11, EHMT2

Column: pcbi.1010761.s009.xlsx-Epi_GEMs-V1828
Genes (46): CMTM8, USP10, BCL2A1, PLEKHF2, ACKR4, POLR2M, TMPRSS6, EAF2, CCDC146, CNOT6, TTPAL, EVI5, NRAS, MYB, SLC26A11, TNKS2, RHBDD1, ZNF184, PEX39, CDK19, ARRDC4, EGFL6, CTSV, CXorf38, PHF3, PREPL, GIGYF1, CYB5R5, USP24, EMILIN1, TLR1, E2F3, CD200, RNF220, SEMA7A, REXO1, LPAR6, ZNF770, AP1M1, TMEM120A, ARL14EP, ACER3, RPTOR, TET3, CENATAC, SH2D3A

Column: pcbi.1010761.s009.xlsx-Epi_GEMs-V1829
Genes (47): ZNF296, PITPNM2, WDR26, PHKG1, HCFC2, SLC26A11, RANGRF, SETDB1, LPCAT4, TMEM192, TUT7, FHL3, SZT2, SNED1, EPAS1, SLC16A13, B3GALT4, OTUD7B, FRMD8, MAGT1, MTMR3, SRGAP2C, SDE2, CMTR1, CD34, DHX58, TAS2R4, ZNF7, SHTN1, RAB3GAP1, APOOL, RCBTB2, SYNGR1, CA13, CUL9, MRTFB, SPOP, MOB1B, GBP5, STK39, CORO7, ARMH1, UBXN11, TNFRSF21, TRAPPC14, CLU, UBR4

Column: pcbi.1010761.s009.xlsx-Epi_GEMs-V1830
Genes (47): ZC3H18, TFR2, MEPCE, ATXN7L1, COG5, CHMP7, ASNS, ZNF180, ZC3H10, RNGTT, TYK2, D2HGDH, ARHGEF7, ABHD5, APOL2, TBL1X, CBL, ZFP62, TDO2, AP4B1, FAM53B, NR5A2, TNK2, ARSG, ATE1, CASC3, ZNF800, C1QB, ABHD3, SUN1, SLF1, ARHGAP35, CCNB1, ZCWPW1, SLC30A4, PUM2, DENND6B, COL6A1, VPS26B, HACD4, LARP4B, IPO8, TMEM131L, SAMD4A, TAF1A, MEGF9, RRM2B

Column: pcbi.1010761.s009.xlsx-Epi_GEMs-V1831
Genes (47): SETX, TASL, SELL, RNGTT, KHDC4, POMT1, SRCAP, PPM1K, TRMT13, CTDP1, STIM1, FRY, SETD2, CYB561D1, AFF1, NEK9, AGFG2, TNIP3, LMBRD2, RBL1, EID2B, OLR1, NPW, RYBP, EMSY, TARBP1, H6PD, GNL3L, GPS2, BLOC1S3, ZNF776, HYCC2, NPRL3, NOL10, GCLM, BPIFB1, ZFC3H1, ZFAND2A, OTULIN, DGLUCY, SLC7A6OS, TOGARAM1, FUCA1, CCDC50, ZC3H4, PLAGL2, CCNT2

Column: pcbi.1010761.s009.xlsx-Epi_GEMs-V1832
Genes (44): SELENOO, LEMD3, SKI, TTC31, CAMK1, MEF2D, SAMD1, UFL1, DIABLO, ZBTB35, EML2, NUP214, GTF2H2C, SEC24B, FN1, CTDP1, LRFN1, WDFY3, NUP160, MOB1B, ZBED2, SCAF8, AREL1, ERCC5, ATMIN, CAPN7, CATSPER2, STK32C, SIPA1L3, TLR1, NUPR1, TRAK2, CCL5, PNP, NSF, TRIOBP, PPIL2, CDA, GSAP, KIAA2013, ZNF699, CNNM2, KIAA1143, DENND5A

Column: pcbi.1010761.s009.xlsx-Epi_GEMs-V1833
Genes (43): PRKAR2A, PTGR3, CYB5R1, CCDC7, MLLT3, ALG12, PRRC2B, CLASRP, KAT6A, AKNA, TCAP, DXO, ZSCAN9, KIF1B, KRI1, MUC1, TTC33, GHRL, CLCN6, CLASP2, STRN, ACYP2, TCAF2, RDH11, ELF3, ZBED6, PUS7L, TBX1, LGALS8, CMIP, APMAP, SOCS5, SPATA2L, RBM45, MIIP, PHKA2, MX1, CA13, RUFY2, TMEM62, CPLX1, RPS6KA3, HIPK3

Column: pcbi.1010761.s009.xlsx-Epi_GEMs-V1834
Genes (44): ARSA, DDX60L, RORA, RENBP, USP47, CAPRIN2, POU5F2, NR2C1, CNOT9, ZNF304, PDE4DIP, ZNF821, CCNL2, C1orf174, ARHGEF2, KDM3A, SRBD1, STXBP4, ZNF839, DUOX2, LRBA, AFF1, NBPF3, CUL4B, ITFG1, SEMA3C, ULK2, DYNLT2, TINAGL1, WWC3, CASC3, SLC7A6, SMOX, PTTG1, SCYL2, POFUT4, PLAC8, GBP1, HYCC2, FAAP100, B3GAT2, RHPN1, NELL2, IL1R2

Column: pcbi.1010761.s009.xlsx-Epi_GEMs-V1835
Genes (46): PTPRB, TRIB2, SLC9A6, C2orf68, KRIT1, DHX38, TMEM135, CNOT4, HEXIM1, RBM14, CLCN5, IGFBP6, PDS5B, IRGQ, PABIR3, ABHD5, ZBTB32, RPGR, JDP2, ZNF780A, STAU2, SMYD4, PBRM1, ZNF765, RANBP2, KIF21A, KIAA0586, DOP1A, TXNDC11, RXRB, MAML1, NIPBL, GBP1, ZBTB21, INSR, PAFAH2, PTPN9, TNKS2, FTH1, SPTBN1, IKZF4, CYYR1, TGFA, TRAPPC2, VMAC, SWAP70

Column: pcbi.1010761.s009.xlsx-Epi_GEMs-V1836
Genes (43): SPIN2B, ZSWIM8, ATF5, CARS2, MON1B, DMKN, METTL17, TRPM2, TMEM154, IL1RAP, RELT, MCOLN1, MOB1B, ZNF493, PM20D2, FSCN1, TAF8, SHROOM1, OSTM1, DGKH, ZFYVE16, CD68, ZNF383, MAN2C1, SENP7, MRPS31, FURIN, CNKSR3, KIAA0513, MGA, THEM4, ADAP1, IFITM10, PABIR2, MIGA1, XYLT2, GCC1, TMEM127, APPL1, MACIR, SMAD1, TMEM135, BATF3

Column: pcbi.1010761.s009.xlsx-Epi_GEMs-V1837
Genes (42): MLH3, PRRC2B, CH25H, LAMB2, STEAP2, G2E3, XRCC4, ZMYND11, ATP6V0A2, PLXNB2, THAP5, HSF4, SLCO2A1, CD83, CCP110, PROX1, AMN1, MT1H, NHSL2, KRT78, UBR2, PSD4, CUL4B, MCTP1, PLCL1, FGFBP2, AGER, MSR1, JMJD6, ZFP14, SMG5, KLHL2, SAMD4A, NADK, SH3YL1, PLAGL2, SMPDL3A, AZI2, CASC3, NAGA, RIC3, NOL9

Column: pcbi.1010761.s009.xlsx-Epi_GEMs-V1838
Genes (49): ARL17A, LCOR, ARID1B, RPUSD2, CUX1, RIT1, SNAPC1, PIK3CB, NFIB, PLXDC1, USP36, RUFY1, TECPR1, BPGM, PTMA, ZMAT3, BLVRB, MAML2, SIDT1, ATP6V1B2, MED14, RNF44, FAM13A, SPG11, AP4S1, UBR1, NPC1, D2HGDH, TBC1D14, SLC30A1, GPD1L, MYOM2, PPM1K, SETD6, RNF113A, METTL18, POLD4, FBRS, KLF4, ZBTB4, SBNO2, PLA2G6, PITPNM1, CCDC9, GOLGA8A, GFI1, NUSAP1, HBB, LRRC14

Column: pcbi.1010761.s009.xlsx-Epi_GEMs-V1839
Genes (47): TET2, CLN3, SETD6, NKD2, PPP1R21, DOP1B, KLHL24, ZBTB26, BDKRB2, SPMIP8, CTSB, CRADD, CALML5, QRSL1, RNF146, PRMT7, ARMC7, ADNP2, KRT6A, UBR4, NOSTRIN, SENP5, CXCL13, LMTK2, HCFC1, SNAI2, LMBR1L, RAB24, TUT1, WWC3, LACTB, ITGAX, SGSM2, PPM1A, PHC2, FHIP2B, LEMD3, MIIP, TUBB2A, ZNF200, POU5F2, INO80D, CHST2, BCL2L1, DGKE, TNPO3, UNC119

Column: pcbi.1010761.s009.xlsx-Epi_GEMs-V1840
Genes (46): FN1, CLK4, ZNF721, CPVL, EGFL6, SNCG, TNFRSF8, ATMIN, SSX2IP, GON4L, ING5, SLC25A40, SMNDC1, GCLC, GPR27, CEP162, RPP21, NRG1, ARID2, FBXL4, KBTBD7, CCNT1, GNS, TENT4B, RFLNB, LEMD3, PRRC2A, FAM193A, FOXJ2, HYAL2, MZF1, TBC1D9, RGP1, CCDC14, TCF20, TBC1D15, MICU2, REM2, C2CD4B, CDK12, ANKAR, SEC24B, YLPM1, IVNS1ABP, UQCC5, DIDO1

Column: pcbi.1010761.s009.xlsx-Epi_GEMs-V1841
Genes (45): SCAF8, BNIP3L, MIOS, ANO9, TMEM80, SERPINH1, PRR4, TLR10, CYB561D1, CALCOCO1, TNC, ESYT2, VPS45, DAPP1, FOS, NNT, HS3ST1, HEXIM1, TMEM135, XKR8, GPATCH1, UAP1, MAP3K3, GPR160, KIF21A, RB1, MTHFR, ASCL2, SRD5A3, GALNT6, PRRC2A, MIS18BP1, FOXK2, XPO4, POLR2A, TMEM120B, SEC23IP, AFF1, RAPGEF2, AEBP2, FEM1A, EXOC8, DCAF8, PLEKHF2, TIPE1

Column: pcbi.1010761.s009.xlsx-Epi_GEMs-V1842
Genes (45): PHKG2, GCC1, MED29, CENPL, WWC3, SUCO, RPAP1, DNAJC10, H4C3, BANP, SRBD1, TRMT2B, MLLT11, PRRC2A, GSK3B, BCL2L1, PNPLA6, TADA2B, PBX3, RALGAPB, ZNF585B, F13A1, ZNF559, NUDT7, AXL, LDLR, BTG1, CBFA2T2, PRMT7, PPP6R1, ARHGEF40, NINL, AP3M2, TCEANC2, HCAR3, GZMA, TM4SF1, RORA, EML4, A2M, CEP162, MOSPD2, KLHDC1, C2orf42, HDDC3

Column: pcbi.1010761.s009.xlsx-Epi_GEMs-V1843
Genes (45): CLSTN3, ASGR1, SELE, UBE2Q1, TNFRSF21, LMBRD2, GEMIN7, KRT17, GPR137B, ZFR, RABGAP1, BLNK, STMN3, TUBD1, STK38, ABCB7, MPRIP, RBM45, LINS1, ZNF33A, DENND6A, ZNF383, EAF1, EHMT2, PRKAB2, CENPB, MCPH1, RASA2, KLHL36, ATP2B1, POLR1F, MAPK8IP3, ICA1, SPP1, ACSL4, ABCA7, FCF1, PPM1D, MED23, POU2F1, FMR1, PLEKHM1, ATF7IP, RC3H2, RCBTB2

Column: pcbi.1010761.s009.xlsx-Epi_GEMs-V1844
Genes (47): PIGB, REL, ZMIZ1, SOS1, PPM1F, POLH, ADAP2, IKZF2, FBXO34, TK1, SPIN2B, ZNF582, GZF1, OTULINL, SMIM1, C6orf136, VMAC, DAPK2, ZNF592, SLC25A35, CENPT, POU2AF1, FKBP4, GCLM, COG5, NPIPB15, CCN2, ZNF668, EMP2, ZNF217, HUWE1, TRAPPC9, ARIH2, DGKQ, ARNT, GFOD1, CDKN3, PDGFB, EDN1, PAXBP1, PGM2L1, KAT2B, STIM2, ATXN1L, PAFAH2, UBXN2B, NFX1

Column: pcbi.1010761.s009.xlsx-Epi_GEMs-V1845
Genes (48): NIPAL3, GNB4, ZNF329, AP1G1, ITM2C, ZBTB21, LIPT2, MCAM, CCN1, MVB12B, CLEC16A, UVRAG, PPP4R3B, VPS13A, GATAD2B, GOLGA8A, AGK, FBXO34, ZNF783, KRABD5, HIPK1, FZD3, TNFSF14, SLAMF7, ZBTB33, PRMT9, ARHGAP18, RSAD1, NSUN5, ZYG11B, TGM1, PIGA, CTSS, RBM48, ARRDC3, DENND5A, MRPL53, NMT2, ZNF747, FBXL20, SLC9A6, DOCK9, RINL, CUL2, IRAK2, ACAT1, SNX22, ARK2C

Column: pcbi.1010761.s009.xlsx-Epi_GEMs-V1846
Genes (46): PRCP, MCM3, SEC24B, MRTFB, MRI1, NOP9, L3MBTL4, CASC3, EHF, SETD1B, TRIB2, AP2B1, ZBP1, PCNX2, DCN, KCNK6, STAM, PIAS3, TET2, SNX14, ATXN7L3B, ITCH, UBE3D, CABIN1, SESN2, TGFB3, RBM43, PLXND1, PTPN9, PIK3C2A, LRRC17, SLC35E3, PHC2, DRC12, SLC38A9, MOSPD2, NAA25, BACH1, CXCL12, EVI5, IRF2BPL, MAP4K4, ATP13A2, IER3, FBXO31, SLC71A2

Column: pcbi.1010761.s009.xlsx-Epi_GEMs-V1847
Genes (42): YPEL1, SSBP2, TCTN3, NEU1, NCOA1, HMGB2, PLA2G6, SLC37A3, TCEANC2, MLLT11, ATP2B1, SRBD1, CHD3, GABRP, ZCCHC3, KLHDC7B, ZNF839, FBXL4, TSC22D2, ALDH1A1, NUP214, SLC12A6, LATS1, SMARCA2, KIAA0232, RRN3, FXYD1, CPD, RPS6KB1, E2F5, H1-0, HDAC4, HBA2, COMP, H2AC6, ZNF790, RASSF7, ALDH3A1, PLXND1, ZMYM3, PIBF1, ZFYVE27

Column: pcbi.1010761.s009.xlsx-Epi_GEMs-V1848
Genes (47): SENP7, SRF, MSI2, TNFRSF10A, SYNJ2BP, PPP6R3, ACP6, ZNF324, AEBP2, POGK, SPEF2, FAXDC2, GPALPP1, ADRB2, ZNF251, PPP1R14B, H2AC8, NFATC1, CCN5, CLCN7, MMAA, RAB11FIP2, FBXL3, TIAM1, DSG3, UBR3, IPMK, FGD4, STIM1, ARHGAP19, SELENOO, SQLE, CTC1, RASSF4, PHF12, PGPEP1, OPA1, AP1G2, STAT2, ZNF780A, MSMP, TLE3, SNX10, ATM, SNX18, ATG2B, CRADD

Column: pcbi.1010761.s009.xlsx-Epi_GEMs-V1849
Genes (46): LPGAT1, MUCL1, GK5, HES1, PPP1R21, MED23, FHIP1B, UACA, YLPM1, EDEM1, TPD52, PDP1, RARRES1, GBP1, RAD17, LAMP5, CWF19L2, FAM219B, PREPL, RAPGEF2, RASA2, SEL1L, RBM47, PIP5K1B, CUL2, MSC, COXFA4L3, HPS1, QRICH1, ZNF236, TAPBPL, ANKRD27, CAMK1D, SPIN4, CRLF3, DIRAS3, DPP4, COG8, THBS1, NEK4, FBXO34, NPEPPS, ZNF518B, MYL11, TBXAS1, MYD88

Column: pcbi.1010761.s009.xlsx-Epi_GEMs-V1850
Genes (44): ATP2B4, GADD45A, RPA1, ULK3, VAV1, RIMKLB, CEMIP, PNP, SYNPO2, MED17, ARMCX5, SAMD1, JADE2, NFATC2IP, ARHGAP29, FHL1, BRD9, ZNF780B, ZNF2, CNOT10, OAS3, ZYG11B, KDM3A, CNPPD1, AP4S1, GCLM, CDK17, NKAPD1, LAMB2, TPSAB1, TUG1, CCNYL1, COG8, KDM1B, RPL23A, KDM3B, PLEKHG3, KIN, KLHL18, ECHDC2, PELI3, TMEM63A, CES4A, AKAP10

Column: pcbi.1010761.s009.xlsx-Epi_GEMs-V1851
Genes (45): CCDC186, MSI2, SERPING1, MED14, CPEB4, DTX3L, ARMCX4, SCAPER, TPM1, AP5M1, MRNIP, FNIP2, MON1B, KAT6B, USP51, EMILIN2, ZNF800, SPOPL, PNPLA2, DHFR2, TNFRSF8, MAP3K5, KRTDAP, AKTIP, VPS13C, POGZ, TNK2, ZNF407, TRMT13, SPRR3, EP400, CUTC, MEMO1, RANGRF, SPTY2D1, ZDHHC17, ADPRH, HPS3, CRIP2, XRRA1, HDAC7, SWAP70, INPP5F, TYW5, MYO5A

Column: pcbi.1010761.s009.xlsx-Epi_GEMs-V1852
Genes (44): CDK11A, ATF7IP2, IFIT1, CSGALNACT1, PPP1R3D, PDPN, EPM2AIP1, TTC7A, ZNF506, CHMP6, CLDN3, ASAP1, CPA3, RNF122, VPS52, ANGPTL4, FHIP2A, TMEM170B, CRYAB, MIA2, ZBTB26, RBP1, TTC12, NADK, PGAP1, RIPK3, INKA2, EZH1, DNAJC27, ARMCX3, THAP2, TUBGCP5, BANP, ZNF182, SMKR1, TMEM164, AP1M1, SUPT20H, ST3GAL5, HP, DHX40, WASHC4, FRMD8, FRAT1

Column: pcbi.1010761.s009.xlsx-Epi_GEMs-V1853
Genes (46): ZNF487, PHF3, ARIH2, SIMC1, RARA, HTT, SP3, ATXN1, DUSP28, KIAA0232, PNPLA6, ZNF266, TASOR2, SLC25A36, ATE1, MX2, CD68, RASSF6, BLTP3A, MMP14, ABHD17A, ZNF48, NAPEPLD, ABCA7, OTUD1, ZBED4, KIF1B, CKLF, ZNF518B, NR3C1, NCALD, ZNF275, MBD6, CD70, GTPBP1, TRRAP, PIGM, FLOT2, RUNX2, GALNT11, EPHA2, FIZ1, TNKS2, TMEM168, PIAS2, ZBTB33

Column: pcbi.1010761.s009.xlsx-Epi_GEMs-V1854
Genes (43): SAMD4B, ARAP1, MEGF9, CR1, UBXN2B, CCNB2, PYGO2, ULK1, REL, UBE3D, RNF214, AFTPH, BNIP3, CEP78, B3GALT4, CYGB, ENG, R3HCC1L, N4BP3, ZNF385D, GPD2, RABGAP1, TMED5, ZNF571, PNPT1, YJEFN3, NRIP1, LPAR5, TIGD1, EBLN2, WHAMM, CEP192, FBXO46, FAM219B, TFEC, LIPE, RANBP9, SMARCA2, CARNMT1, PGBD2, SPHK1, LTO1, S100A8

Column: pcbi.1010761.s009.xlsx-Epi_GEMs-V1855
Genes (46): FXYD6, SLC4A7, SGSM2, ZNF212, ZNF736, ARHGAP11B, TCHP, TTC39B, KIF1B, MDFIC, CEP162, FGFBP1, DNAJC16, TMEM91, OXNAD1, ZNF792, BLTP2, TENT4A, CEACAM1, TNFRSF10D, RPS6KA5, RAB27B, PARP12, CEBPA, HMGB2, GTF2B, ZNF121, ARID1B, LOXL1, ZRANB1, AP5Z1, MAP7D3, MAP3K14, ARRDC3, MGRN1, ATP9B, SLC8B1, RBL1, DBT, CTDP1, UQCC5, DPYD, CNKSR3, CCN5, JADE1, AMDHD2

Column: pcbi.1010761.s009.xlsx-Epi_GEMs-V1856
Genes (43): RARRES1, GRK3, IL2RA, TIPE1, MPP7, APOM, EPG5, ARSD, ATXN7, POLG, SOX4, RABL2B, SESTD1, PPOX, LYZ, YTHDC2, SLC35A1, UBE2S, RIGI, PRKX, AP4S1, PGAP6, PLCG1, KIDINS220, ZFAND4, METTL22, DAPP1, ATP10D, DOCK5, COL8A1, MIA3, SHPRH, CREB5, TADA2B, PUM2, LIPT1, LMTK1, THAP6, SIK3, CYB5R5, AKAP8L, SENP1, PPIL2

Column: pcbi.1010761.s009.xlsx-Epi_GEMs-V1857
Genes (44): WDR11, LYL1, SUPT20H, ELF4, RAD51B, ADGRF1, ZNF583, ARID4A, FYCO1, TCF7L2, NUP43, PIAS2, SUCO, GSTM3, ADH7, C12orf75, RPL3, BTN3A3, MYL2, PRIMPOL, ZNRF1, UBE3D, SRBD1, ATF2, BACE2, UBLCP1, G2E3, TNFSF13B, FAM91A1, IQSEC1, CEPT1, MAP2K4, PDGFRA, H2BC15, FHOD1, VNN2, ZNF624, ATG16L1, PLEKHG3, ASAP1, FKBP4, GASK1B, EPHX2, NUMA1

Column: pcbi.1010761.s009.xlsx-Epi_GEMs-V1858
Genes (43): U2AF1, ZNF76, GARIN2, ZNF124, CCND1, RNF122, ATXN3, RNGTT, SUGCT, CMTR1, DNAAF2, MSL2, MDC1, VPS39, ST3GAL1, PIM2, ATF5, TM4SF1, PRKCE, BCKDHA, TAPBPL, CSGALNACT1, PPP2R5A, APOBEC3C, FAM199X, C9orf72, ZNFX1, COQ10A, FHIP2A, PACS1, NT5C2, SLC36A4, SENP1, ABLIM1, FBXO3, FRMD3, RALGAPA1, NPRL3, CUL4B, TAMALIN, KRABD5, TTC38, RPUSD2

Column: pcbi.1010761.s009.xlsx-Epi_GEMs-V1859
Genes (44): MSMB, ZNRF2, TRPS1, DCP2, USP19, COQ10A, SCLT1, SLC16A3, SHLD1, SEC23A, CYSLTR1, FOXJ2, SPHK2, SESN2, SECTM1, TNC, RBM33, KDM4C, FRMD4A, MCM9, CRY1, RHOV, OAS2, KLK6, OSCAR, SNN, ZNF280C, MAP3K3, APOC1, RIC8B, SLC26A11, TUG1, ETV3, PIM2, SMOX, TYW5, AKTIP, ATP10D, WDFY2, GABBR1, TMEM86B, ARK2N, SOCS1, LPAR5

Column: pcbi.1010761.s009.xlsx-Epi_GEMs-V1860
Genes (45): ZBTB35, NFYA, RNF14, MNT, TTYH3, DTX3L, LAMC2, NEIL1, HTRA1, SSBP3, ANKZF1, TMEM168, MEGF9, AP2B1, MCEMP1, PLAC8, PTGDS, TSLIG3C, EMCN, ZNF628, CCDC91, DUSP6, GALNT11, CHUK, ST3GAL2, SDE2, MED26, ZNF652, FBXO11, LAT2, SIN3A, AP4E1, L3MBTL4, RNASEL, ZNRF2, GTF3C1, TNFRSF1B, FBXO48, HENMT1, YOD1, VPS8, NR2C2, CAMK4, SELENON, KLHDC10

Column: pcbi.1010761.s009.xlsx-Epi_GEMs-V1861
Genes (42): PPP3CB, NAA16, FEM1B, FKRP, PHKA2, GSTM3, ANKHD1, GDPD5, KDM6A, CXXC5, GUCY1A1, BBIP1, ZNF324, MMP11, PLK2, MRC1, TRIM25, THAP6, KLHDC7B, SEL1L, ARMH1, GTPBP10, BRAF, FCF1, NFAT5, USP33, CALCOCO1, KDM7A, ATF7IP2, TATDN2, P2RY14, TNKS2, POU2F1, KDM4B, ATXN1, FAM117A, ADAT2, HEMK1, ARHGEF26, ZNF507, ZNF611, ZNF836

Column: pcbi.1010761.s009.xlsx-Epi_GEMs-V1862
Genes (45): AGL, AGGF1, DCP1B, DSE, EP300, ZSWIM8, MYADM, AP3M2, ANKRD27, STIM1, RCN3, CTSL, FBXO28, BTLA, PDE4DIP, ZNF638, ANKFY1, ZNF354B, CNPPD1, CCL2, SGF29, FBXO38, ARMC5, RNF135, DMTF1, SYT11, DDX39B, UBXN2B, KBTBD7, PTBP2, WDR83, DCN, WDR48, UVRAG, MIDN, TRIQK, STX1A, CCDC126, CDK11A, WHAMM, DNAAF1, CEP250, GPRC5A, RPRD1B, RLF

Column: pcbi.1010761.s009.xlsx-Epi_GEMs-V1863
Genes (43): SLC38A10, GCH1, ADAM19, SLN, PNPLA6, TRAPPC14, BMAL1, AP5M1, PREPL, NECAP1, PCED1A, HAGHL, ZNF468, MIGA1, KLHL36, TMEM131L, C10orf95, SEC24A, MAP3K1, SERPINH1, GIGYF1, ZXDC, DNMT3A, LYRM9, ABHD3, SLC16A13, ANKRD52, RNF41, MTMR1, ALG6, DYRK1A, NDST2, TOB2, CD38, KICS2, POLR2A, NUP160, DDHD1, POLK, TACC3, SLC9A6, ITGA6, AKAP8

Column: pcbi.1010761.s009.xlsx-Epi_GEMs-V1864
Genes (47): GLT1D1, SENP6, ARHGAP12, IGF1, CHORDC1, NVL, ZNF830, ARMH3, ANKRD37, IGF2R, SNTB2, HACD4, EPCIP, ZSWIM9, WDR73, PIK3C2A, TAPBPL, ZMYM6, KIAA1143, TYW5, PTGER4, MYO5A, PPP6R3, REV3L, ZNF544, AKT3, SUPT20H, ZNF682, EMSY, TMEM107, TMEM88, USP47, MANBA, FANK1, ABL2, RNF168, SIN3A, SLC17A5, ZBTB25, ZNF567, ECHDC2, SEC23IP, SLC60A2, SOCS3, SYNJ1, TNRC18, DST

Column: pcbi.1010761.s009.xlsx-Epi_GEMs-V1865
Genes (45): YJU2B, EPAS1, NOP9, SGSM2, HNRNPUL2, SCAF4, PPP2R5A, MAP3K8, HHEX, BIRC3, UGGT1, VSIG4, LMCD1, DOK3, CCSAP, LIF, TNFSF12, IGFBP6, ADARB1, TMEM170A, JAKMIP2, GOLPH3, BRWD3, BICRAL, POGLUT1, GBP3, SLC49A3, PDK1, NLRP2, NPAT, CCDC9, IL1R1, PCNX2, H2BC11, SEL1L3, TECPR1, SIRPA, HUWE1, CBLL1, POLR3A, CHORDC1, ITM2C, TNFAIP3, DHX8, EXOC4

Column: pcbi.1010761.s009.xlsx-Epi_GEMs-V1866
Genes (49): PIK3CD, SOS1, ZNF487, MSMP, PGPEP1, FEM1C, CRTC3, TUBD1, LTBP4, PHF2, MAPRE2, SWSAP1, BRAF, LHPP, ABCA5, ERCC6L2, PAN3, TNFRSF10A, PARP4, SMARCC2, GPR137B, EGFL6, KIAA2013, PHACTR4, MYB, SNX14, ATP13A3, DEFB1, SLC15A4, BRD1, ASB7, USP36, GPR35, CTHRC1, TIA1, CD4, AQR, ZNF552, SC5D, IQCB1, NFKBIB, SLPI, MT1F, FOXK2, EPC2, ATP2B4, SACM1L, EPB41, GPR15LG

Column: pcbi.1010761.s009.xlsx-Epi_GEMs-V1867
Genes (45): TLR6, IFT38, GON4L, KDR, GIMAP8, CPSF2, MRTFB, ASB8, STXBP4, ABCD4, C6orf132, ESCO1, SFXN3, RBM22, BCL2L14, MEGF9, ACSL1, USP21, ATG9A, RUBCN, SLC45A3, GPAT3, TTYH3, RRM2, SFSWAP, KIAA1958, BEX3, PLCE1, C3, CENPM, ARAP1, ZNF787, DAPP1, DOP1A, RBM12B, CEP290, SCAMP1, SELENOO, DUSP28, XRRA1, GRAP, GBA2, TSLIG2, CHM, ZNF14

Column: pcbi.1010761.s009.xlsx-Epi_GEMs-V1868
Genes (44): JMY, ITPRIP, ING5, TPD52, GRK3, FAIM2, ARL14EP, FRZB, DCTN4, UBAP1L, RBKS, APOE, CENPF, MBOAT7, TRIM35, RNF41, THAP12, CSKMT, ISG15, QRICH1, LTA4H, KRT1, MAPK11, MINDY2, SUPT20H, ZBTB41, LPCAT1, ZNF397, MMGT1, TRIM21, ARHGEF37, ATOSB, RAD51B, CPNE7, SOD3, SSBP3, CAMKK2, SLC35E1, ZBTB22, ATP13A2, TCF4, CDKN2AIP, PANK3, ABHD17A

Column: pcbi.1010761.s009.xlsx-Epi_GEMs-V1869
Genes (49): ORC2, ANKRD36, ZNF43, FRYL, RNF19B, TMEM60, PXYLP1, TIGD1, PUM2, ZNF550, DENND1A, TCF20, SNX22, ACAD8, KRT19, SLC2A1, COL6A3, USP32, SEC23A, PWWP2A, NAA16, OSBPL5, KLF4, STEAP2, SMCR8, TTL, PPP3R1, PRMT7, IGSF22, KLF11, SEC24D, CLMB, THEM4, EVI5, OGFRL1, SLC25A37, MMP19, FNDC3A, KLK11, URI1, FHIP2A, PCDH1, HERC1, UHRF2, MCAM, SGSM1, BTAF1, ZNF587B, BICDL1

Column: pcbi.1010761.s009.xlsx-Epi_GEMs-V1870
Genes (47): RPUSD2, ZC3H10, BACH2, ITPR1, ARHGAP26, ZNF143, PPP2R5E, CNOT6, IL1A, CCDC14, MSL1, ELL, TK1, BMI1, C3orf62, ECE1, GRK3, SUSD6, UBR1, TRIOBP, VPS36, CD69, NGDN, GBA2, CHN1, UBQLN2, ZNF331, AREL1, XPNPEP3, CHUK, RNF214, CLK4, ACTB, ZNF563, NELL2, EFNA5, KRTDAP, PRR7, GIGYF1, TRPM7, ZNF813, POLR2A, KIAA0232, KICS2, SLC30A1, CAVIN2, NLRX1

Column: pcbi.1010761.s009.xlsx-Epi_GEMs-V1871
Genes (48): HSD17B7, LGMN, LLGL2, TRMT13, PDLIM5, MIGA2, POU2F2, ID1, ZNF280B, METTL17, TUG1, ATP6V0A1, G2E3, RC3H1, SUSD6, GPX2, FAABTP, CGRRF1, ARRDC2, TPP2, TNNT3, NGLY1, PIM2, BNC2, BPGM, OGG1, PI4KB, NHERF2, POGZ, APMAP, KCTD20, JHY, WARS1, RAP1GDS1, DENND6A, GGT1, TRAF5, SEMA6B, TMEM245, ZNF493, RFX1, MSR1, ADGRG3, UACA, SERPINH1, USP9Y, HHEX, IPMK

Column: pcbi.1010761.s009.xlsx-Epi_GEMs-V1872
Genes (42): CD28, TAOK1, NEK8, SPOCK2, ARL4C, CARNMT1, DZIP3, MORC3, FOXN2, SPHK1, HERC4, FAM76A, ANKRD36B, N4BP1, KIAA0232, ABHD3, NPTN, ENGASE, ALG13, UBXN2A, RABGEF1, CIC, ZNF688, BATF, APOBEC3D, FBXO11, N4BP2, KMT2B, ALPK1, TLR10, DYRK2, STEAP2, BMAL1, ZZEF1, ZNF689, EXOSC6, KLHL36, FRMD4A, CUTC, MMP12, BROX, PEAR1

Column: pcbi.1010761.s009.xlsx-Epi_GEMs-V1873
Genes (46): ZNF577, CYYR1, SLC25A24, DIDO1, VAV1, HERC5, ZCCHC10, PLAU, CD83, ARL11, SPEN, SPRR2G, ZSCAN9, KDM5C, IGFBP2, CHRNB1, ZNF302, ZNF680, GZMA, COX18, DCUN1D1, GPX2, DHRS9, SUPT3H, CYBRD1, MAPK11, PLEKHA2, FKBP11, TTC21B, NLK, CHFR, C1GALT1, ZFP62, TSPAN13, WDFY2, TOR1AIP2, RPS6KA3, DLC1, ALG11, ZDHHC20, PDK3, IL10RA, WDR27, CHIC1, ZNF143, PDGFB

Column: pcbi.1010761.s009.xlsx-Epi_GEMs-V1874
Genes (45): SETBP1, NRF1, SLC39A8, KMT5B, CPEB4, TMED5, MORC3, MTMR6, NSUN5, GTPBP10, TSLIG3C, TMEM60, CCDC50, ABHD18, ADTRP, TRIM39, ZNF554, PRKCE, POFUT2, SIN3A, TRIOBP, VNN2, SLC25A26, COL6A3, ACTB, ITPR1, ARHGEF7, ZC2HC1C, CCDC126, DIP2A, ZNF280C, PRELP, AMY2B, INKA2, DUSP6, EFNA5, DHFR2, MYLIP, FAM117B, CAMK1D, MPRIP, ZNF354B, DMTF1, ZNF766, SNTB2

Column: pcbi.1010761.s009.xlsx-Epi_GEMs-V1875
Genes (44): SERPINB9, PABIR2, TSC2, CIC, CYGB, CFP, PPP6R2, AK9, ATM, ZNF808, MAN2C1, DUSP22, ZNF669, SETD4, GALNT1, RUNX1, GCLM, HHAT, DIP2B, CNN3, TMCO6, SORD, TGFBR3, ZFYVE26, ARHGEF26, PRR12, CHST13, FBRSL1, GIGYF1, EXOC2, ZNF398, ESF1, ARHGAP12, OCEL1, HEATR1, ZNF26, HYAL2, ADAM12, CAMK2D, DBF4, PHACTR4, POGK, KRT6A, LTO1

Column: pcbi.1010761.s009.xlsx-Epi_GEMs-V1876
Genes (46): SCYL3, FAM76B, METAP1D, SLC25A26, DHX30, CAPN15, GM2A, AP1S2, CEP57, KDM5C, PPP1R15B, ZNF212, MAPK8IP3, DHX34, GNB5, SLC25A30, CYP3A5, ARIH1, SLFN12, SIT1, FAS, FBXO33, VTI1A, SLC30A4, HECA, POGK, MXRA8, TENT2, SAMD1, MAVS, TXNDC11, TAMALIN, FAM13A, UBE2C, FOXJ3, CSTF2T, NLRP12, PHAF1, COL6A2, ZNF559, ZNF84, PIK3C3, HTT, ADAMTS2, TUBGCP4, ANKRD36

Column: pcbi.1010761.s009.xlsx-Epi_GEMs-V1877
Genes (47): DCAF1, ENG, SFN, DENND5A, NPW, ACSS2, ZNF577, NPC1, GPCPD1, ZDHHC17, PITX1, PCYT1A, FRMD8, GPM6B, CCN1, SLC38A9, TLR1, RAI14, CABIN1, IGSF8, TLE3, NOD2, SLAMF9, PIK3R3, ATR, TNS2, PLPPR2, CIMIP2B, PNPLA2, FUT8, ING3, NBPF14, ABHD18, PGF, PATJ, FBXO44, CRY1, CD248, FNIP2, NIN, NUP153, RASA3, CHD3, MPV17L, SLC37A3, VPS36, PLAC8

Column: pcbi.1010761.s009.xlsx-Epi_GEMs-V1878
Genes (42): HUWE1, C21orf91, TMEM192, RAB3GAP2, TBC1D19, MKNK2, DGKA, ASTE1, NREP, RBM33, DHRS3, COP1, PLAU, ARID2, ASB2, CAPN7, KLK5, ING3, SPNS3, SHPRH, ZNF362, CLASRP, SPATA33, C6orf136, PDE9A, TOB2, HEXIM1, LAMA4, MICAL1, SNAI1, GSPT2, LARP4B, HAVCR2, PM20D2, USP6, ZNF440, HERC1, SLC7A6OS, MTERF2, CCL2, SUPV3L1, ELL2

Column: pcbi.1010761.s009.xlsx-Epi_GEMs-V1879
Genes (44): SAMD9, SLC25A37, PAQR3, PBX2, CLK4, KLRF1, SLC39A10, IST1, MLLT6, MAVS, S100B, COMP, FAM43A, CLN3, TCFL5, GTF2IRD2B, MRPL10, TCN2, ANPEP, PLAGL1, CYB561D2, FBXO3, SLC18B1, ARK2N, TFEB, TMEM191B, MXI1, EDRF1, DOT1L, ZSCAN9, LLGL2, FKBP11, ARHGAP25, BBC3, STRN3, FAM13A, SHROOM1, TMEM267, RNF168, ANKRD13A, PITPNC1, SRBD1, CLIP4, SERPING1
